Paper: PMC8589012
Gene lists read by software from the paper's tables and supplementary files (Rummagene). Names were converted to human gene symbols, whatever the organism studied; row order is not kept.

Column: BJH-195-249-s002.xlsx-Sheet1-Unnamed_2
Caption: PTLD‐T, post‐solid organ transplant viraemia (in blood SOT‐B) and Hodgkin lymphomas (tumour, HL‐T) (Table **SI**)  Table SI. Details for each sample  Click here for additional data file
Genes (10): TPPP3, EXOSC2, EXOSC1, EXOSC9, MRPL28, CDKN2D, TCEAL1, EXOSC6, EXOSC10, EXOSC8
